Paper: PMC6692369 (part 2 of 2)
Gene lists read by software from the paper's tables and supplementary files (Rummagene). Names were converted to human gene symbols, whatever the organism studied; row order is not kept.

Column: 41467_2019_11293_MOESM6_ESM.xlsx-AltSplicing_MFAP1-Gene_Name_s
Caption: Supplementary Data 2
Genes (2328): A4GALT AAAS AACS AAMP AARS2 ABCA5 ABCC1 ABCC2 ABCC4 ABCF2 ABHD17A ABHD3 ABHD5 ABI1 ABI2 ABL1 ABLIM1 ACAA1 ACACA ACAD9 ACBD5 ACD ACIN1 ACLY ACOT9 ACSF2 ACSL3 ACSL4 ACSS2 ACTL6A ACTMAP ACTR1A ACTR3B ACYP1 ADA ADAMTS1 ADAMTSL4 ADARB1 ADAT1 ADCK2 ADCY3 ADCY6 ADCY9 ADGRD1 ADGRG2 ADGRG6 ADISSP ADNP ADRM1 AFAP1 AFF1 AGAP1 AGAP3 AGO2 AGPAT5 AGRN AGTPBP1 AHCTF1 AHI1 AHRR AIMP2 AIP AIRIM AK3 AKAP10 AKAP13 AKAP9 AKIP1 ALDH18A1 ALDH3A2 ALDH5A1 ALG11 ALG13 ALG2 ALG3 ALG9 ALKBH3 ALKBH8 AMBRA1 AMMECR1L AMOTL1 AMOTL2 ANAPC1 ANAPC10 ANAPC11 ANAPC15 ANAPC16 ANAPC2 ANGEL2 ANKRD10 ANKRD11 ANKRD27 ANKRD28 ANKRD52 ANLN ANO2 ANO6 ANTXR1 ANXA11 ANXA2 ANXA6 AOPEP AP1AR AP1B1 AP1G2 AP1M2 AP1S1 AP2A2 AP3D1 AP3S1 APAF1 APBB2 APC APEH APEX2 APH1A API5 APMAP APOO APP APPL1 APTX ARAP1 ARB2A ARCN1 ARFGAP2 ARFGEF2 ARFIP2 ARHGAP1 ARHGAP12 ARHGAP17 ARHGAP27 ARHGAP4 ARHGEF1 ARHGEF12 ARHGEF2 ARHGEF28 ARHGEF4 ARHGEF7 ARMC10 ARMC6 ARMC8 ARNT ASAH2B ASAP1 ASAP2 ASCC1 ASCC2 ASNSD1 ASPH ASPM ASS1 ASXL1 ATAD3B ATG16L1 ATG4B ATG5 ATG7 ATG9A ATOX1 ATP11B ATP11C ATP13A1 ATP13A3 ATP1B3 ATP2A2 ATP2B4 ATP6V1H ATP9B ATPSCKMT ATRX ATXN2 ATXN2L ATXN7L3 AUP1 AURKA AVPI1 AXIN1 AXL AZIN1 B4GALT1 B4GALT3 BAG6 BAHD1 BANP BAP1 BAX BAZ1B BBS2 BBX BCL2L12 BCL9L BCLAF1 BCOR BCS1L BDH2 BECN1 BICRAL BIN1 BKGD BLTP1 BLTP2 BMAL1 BMP2K BNIP1 BOD1L1 BOLA3 BORA BRAT1 BRD10 BRD4 BRD8 BRD9 BRIP1 BROX BRPF1 BTAF1 BTBD3 BTG3 BTN2A1 BTN3A1 BTN3A2 BZW2 C11orf24 C19orf47 C1D C1S C1orf35 C1orf50 C1orf52 C21orf91 C2CD5 C3 C4A C4B C4BPA C4BPB C5orf22 C5orf34 C9orf85 CALD1 CAMK2G CAMKK2 CAMLG CAMTA1 CAMTA2 CANX CAP1 CAP2 CAPN15 CAPN2 CAPN7 CAPNS1 CAPRIN2 CAPZA1 CARD14 CARMIL1 CASK CASKIN2 CASP1 CASP3 CASP8 CAST CBFB CBS CCDC107 CCDC112 CCDC125 CCDC137 CCDC138 CCDC18 CCDC57 CCDC66 CCDC77 CCDC90B CCM2 CCNB1 CCNE1 CCNL1 CCNQ CCNT1 CCNT2 CCNY CD164 CD46 CD47 CD55 CD59 CDA CDADC1 CDC14B CDC16 CDC20 CDC25A CDC25B CDC25C CDC42BPA CDC42BPB CDC42SE1 CDC42SE2 CDCA3 CDCA7 CDIPT CDK10 CDK2 CDK5RAP1 CDK5RAP2 CDK5RAP3 CDKL5 CDKN3 CDON CELF1 CEMIP2 CENATAC CENPF CENPM CENPN CENPQ CENPT CENPV CENPW CEP104 CEP170 CEP192 CEP295 CEP57L1 CEP63 CEP70 CEP72 CEP78 CEP83 CEP85 CERS5 CERT1 CFAP68 CFB CFLAR CHCHD7 CHD1 CHD1L CHD2 CHD3 CHD4 CHD8 CHEK2 CHMP2A CHPF CHPF2 CHPT1 CHRNA5 CHTF18 CHTOP CHUK CIAO1 CIAO2A CIT CKAP5 CLASP1 CLCN2 CLCN6 CLCN7 CLIC1 CLINT1 CLIP1 CLK1 CLK2 CLK4 CLPTM1L CLSTN1 CLSTN3 CMC1 CMIP CNNM2 CNOT11 CNOT6 CNPY3 CNTNAP4 CNTROB COA1 COBL COL12A1 COL15A1 COL4A4 COL4A5 COLGALT1 COP1 COPA COPS3 COPS7A COQ3 COQ5 COQ6 COQ9 COX20 CPEB2 CPEB4 CPLANE1 CPNE7 CPNE8 CPS1 CPSF1 CPSF6 CPSF7 CREBBP CREBZF CREM CRIM1 CRLS1 CRTC2 CRYBG3 CRYZ CSNK1A1 CSNK2A1 CSNK2A2 CSPP1 CSRP2 CTH CTNS CTPS1 CTSB CTSZ CTTN CUL4A CUL7 CUL9 CUTA CWC15 CWC25 CWC27 CWF19L1 CYC1 CYRIB CYTH2 CYTH3 DAG1 DALRD3 DBF4B DBR1 DCAF10 DCAF11 DCAF17 DCAF6 DCAF8 DCPS DCTD DDA1 DDR1 DDR2 DDX31 DDX39A DDX3X DDX49 DDX55 DDX56 DECR1 DEF8 DENND10 DENND3 DENND4B DENND4C DENND5A DEPDC1 DEPDC5 DERA DESI1 DESI2 DEXI DFFA DGCR6L DGUOK DHDDS DHPS DHRSX DHX16 DHX30 DHX36 DHX37 DHX40 DHX9 DIAPH1 DICER1 DIMT1 DIP2A DLG1 DLG3 DMAC1 DMAC2 DMAP1 DMD DMTF1 DMTN DMXL2 DNA2 DNAJB6 DNAJC13 DNAJC21 DNAJC5 DNASE2 DNM1L DNM2 DNPEP DOCK5 DOCK7 DOT1L DPF2 DPH1 DPH2 DPH5 DPH7 DPY19L1 DPY19L4 DPY30 DRC4 DROSHA DSN1 DSP DST DTNBP1 DTX2 DTYMK DUS1L DUS3L DUSP16 DVL1 DVL2 DYNC2I1 E2F1 E2F6 E2F7 EAF1 ECEL1 ECHDC2 ECPAS ECT2 EDC3 EDC4 EDEM2 EDRF1 EEF1AKMT1 EEF1D EEF2 EEF2K EFHC1 EFTUD2 EHBP1 EHBP1L1 EHMT1 EHMT2 EIF1AD EIF2AK2 EIF2B1 EIF2B3 EIF2D EIF3B EIF3C EIF3E EIF3M EIF4A2 EIF4E2 EIF4G3 EIF6 ELK4 ELL2 ELOC ELOVL1 ELOVL5 ELP2 ELP6 EMC10 EME1 EMG1 EMSY ENAH ENO1 ENO3 ENOPH1 ENOSF1 ENSA ENTPD6 ENTR1 ENY2 EPB41 EPB41L1 EPHB4 EPN2 EPS15 EPS15L1 EPS8L2 ERBIN ERC1 ERI3 ERMP1 ESPL1 ESYT1 ESYT2 ETAA1 ETS2 EVA1C EVPL EXO1 EXOC3 EXOSC1 EXOSC2 EXOSC8 EXOSC9 EXTL2 EYA3 EYA4 EZH2 F3 FAAH2 FADS2 FAF1 FAHD2A FAM13B FAM168A FAM193B FAM219B FAM234A FAM241A FAM3A FAM50A FAM76B FAM91A1 FAN1 FANCA FANCC FANCD2 FANCG FANCL FASN FASTK FASTKD1 FASTKD3 FASTKD4 FBXL3 FBXL4 FBXL6 FBXO28 FBXO38 FBXO4 FBXO42 FBXO9 FBXW11 FBXW2 FBXW5 FCSK FDPS FEZ2 FGFR1 FHIP2B FHL2 FHOD1 FIBP FIGNL1 FIP1L1 FIS1 FKBP10 FKBP7 FKBP8 FKTN FLAD1 FLII FLNA FLNB FLOT1 FLOT2 FLVCR1 FMNL1 FMR1 FNBP1 FNBP4 FOXJ2 FOXJ3 FOXM1 FPGS FRS2 FUBP3 FXR1 FXR2 FXYD5 FYN FYRD1 FZD6 G3BP1 G3BP2 GABPB1 GABPB2 GABRE GALK2 GALNT2 GANAB GANC GAPVD1 GAS2L1 GBA2 GBF1 GCC2 GCFC2 GCN1 GCSH GDAP2 GDI2 GEMIN2 GEMIN8 GFPT2 GGA1 GGCX GID4 GIGYF1 GIN1 GINS3 GIT2 GK GK5 GLB1 GLCCI1 GLE1 GLMN GLP2R GLRX3 GLS GLT8D2 GLYR1 GMPPA GMPR2 GMPS GNAS GNL2 GNPAT GNPNAT1 GOLGA2 GOLGA3 GOLGA4 GOLGB1 GOLIM4 GOLM2 GON4L GORAB GORASP2 GOSR1 GOT2 GPATCH2 GPBP1L1 GPKOW GPR107 GRAMD1A GRAMD4 GRB10 GRIN2D GRIPAP1 GRN GSDME GSE1 GSK3A GSK3B GSPT1 GSS GSTM3 GSTT1 GTF2H2C GTF2H3 GTF2I GTF2IRD1 GTF3C1 GTF3C3 GTF3C5 GTPBP2 GTPBP6 GTPBP8 GUK1 GYG1 GYS1 H2AZ1 H2BC11 H3-3B HACD1 HACL2 HAGHL HAUS1 HAUS5 HCFC1 HCFC1R1 HCN2 HDAC3 HDAC4 HDAC6 HDAC7 HDAC8 HDDC2 HDHD3 HDHD5 HDLBP HEATR3 HEG1 HEMK2 HFE HGS HGSNAT HIBCH HINFP HINT2 HINT3 HIPK1 HIPK3 HK2 HLTF HMGA1 HMGCS1 HMGN3 HMGN5 HMGXB3 HMGXB4 HMMR HNRNPA2B1 HNRNPC HNRNPD HNRNPDL HNRNPH1 HNRNPH3 HNRNPK HNRNPM HNRNPR HNRNPUL1 HOXC4 HP1BP3 HPD HPS3 HPS4 HPS5 HSCB HSF1 HSP90AB1 HSPA8 HSPBP1 HSPH1 HTRA2 HUWE1 HYCC1 HYOU1 IARS1 IBTK ICAM1 ICE2 ICMT ICOSLG IDE IDH3B IFI16 IFI44 IFT122 IFT20 IFT52 IFT54 IFT56 IGF1R IGF2BP1 IGF2BP3 IGSF3 IKBIP IKBKB IKBKG IL17RA IL17RB IL1RAP IL20RB IL32 IL4R ILK ILRUN IMMP1L IMMT IMPA1 IMPACT INCENP INF2 ING4 INIP INO80E INPP5K INPPL1 INSIG1 INTS10 INTS12 INTS13 INTS9 INVS IPO9 IQCB1 IQCK IQGAP3 IREB2 IRF2BP2 IRF3 ISCU ISOC2 IST1 ITGA3 ITGA5 ITGA6 ITGB1BP1 ITGB8 ITPA ITPR1 ITPR3 ITPRID2 ITSN1 ITSN2 IVNS1ABP JAG2 JAK1 JDP2 JKAMP JMJD4 JMJD8 JPH1 JTB KANK1 KANSL3 KARS1 KAT2A KAT5 KAT8 KBTBD2 KBTBD4 KCNAB2 KCTD20 KCTD3 KDM1B KDM3B KDM4B KDM5C KDM6A KHDC4 KHDRBS1 KHSRP KIAA0040 KIAA1191 KIAA1549 KIF13A KIF18A KIF1C KIF20A KIF20B KIF21A KIF22 KIF23 KIF2C KIF4A KIFC3 KITLG KLC2 KLHDC3 KLHL12 KLHL42 KMT2A KMT2B KMT2C KNL1 KNSTRN KNTC1 KPNA1 KRI1 KRT10 KRT8 KSR1 KTN1 L1CAM LAMA1 LAMA3 LAMA5 LAMTOR1 LAMTOR4 LARP1 LARP4 LARP4B LARP7 LARS2 LAS1L LBR LCOR LDAF1 LDHA LDLR LDLRAP1 LENG8 LETM1 LETMD1 LGMN LIAS LIMCH1 LIMK1 LIN9 LIPH LMAN2L LMF2 LMLN LMO7 LONP1 LONP2 LONRF1 LPCAT4 LPIN2 LRCH3 LRIF1 LRIG2 LRP8 LRR1 LRRC23 LRRC41 LRRC42 LRRFIP1 LRRFIP2 LSM1 LSM14A LSM14B LTA4H LTAP1 LTBP4 LTN1 LUC7L LYPD6 LYRM7 LZTS2 MACF1 MACROH2A1 MADD MAGOH MALT1 MAMLD1 MAN2A1 MAN2B1 MAN2C1 MANBA MANBAL MANEAL MAP3K10 MAP3K3 MAP3K7 MAP3K9 MAP4 MAP4K2 MAP4K4 MAP7 MAP7D1 MAP7D3 MAPDA MAPK4 MAPK6 MAPK9 MAPKAP1 MAPKAPK5 MARF1 MARK1 MARK2 MARK3 MAST2 MAT2B MATCAP1 MATCAP2 MATR3 MAU2 MBD1 MBD4 MBIP MBNL1 MBNL2 MCAM MCCC2 MCM2 MCM3 MCM3AP MCM9 MCRIP2 MCTP2 MDC1 MDM2 MDM4 MEAF6 MEAK7 MECP2 MED23 MED24 MED31 MED8 MEF2A MEF2D MEGF6 MELK MEST MET METTL1 METTL14 METTL16 METTL17 METTL26 METTL3 METTL5 MFAP5 MFF MFN2 MFSD12 MGA MGAT1 MGAT5B MGLL MGRN1 MICAL3 MIEF1 MIER1 MIGA2 MINDY3 MINK1 MIOS MIS18BP1 MISP MITD1 MITF MKNK1 MKNK2 MLH1 MLH3 MLLT10 MLLT6 MLST8 MMP15 MMS19 MND1 MOCS2 MON2 MORF4L2 MOSPD1 MOV10 MPDU1 MPG MPHOSPH9 MPI MPP7 MPRIP MPV17 MPZL1 MRM2 MROH6 MRPL18 MRPL2 MRPL24 MRPL28 MRPL3 MRPL33 MRPL36 MRPL37 MRPL42 MRPL43 MRPL44 MRPL48 MRPL52 MRPS11 MRPS15 MRPS18C MRPS26 MRPS27 MRPS5 MRRF MRS2 MRTFA MRTFB MSH2 MSI2 MSL3 MSLN MST1R MTA1 MTA3 MTCH1 MTERF2 MTF2 MTHFD2 MTIF2 MTIF3 MTMR14 MTMR2 MTMR9 MTR MTRES1 MTRR MTSS2 MTX3 MUC16 MUS81 MUTYH MVD MXD4 MYBBP1A MYBL1 MYBL2 MYCBP2 MYL6 MYL6B MYNN MYO1B MYO5A MYO5C MYOF MYPN MYSM1 N4BP2L2 NAA35 NADK NADK2 NAP1L1 NARF NARS1 NASP NAT10 NAV1 NAXD NAXE NBEAL1 NBPF15 NBR1 NCAPD3 NCAPG NCAPG2 NCAPH NCBP2 NCKIPSD NCLN NCOA6 NCOA7 NCOR1 NDEL1 NDOR1 NDST1 NDUFA12 NDUFAF6 NDUFB10 NDUFV1 NDUFV3 NECAP1 NEDD4L NEK9 NELFB NELFCD NETO2 NEU1 NEURL4 NEXN NF1 NF2 NFATC2IP NFATC3 NFIA NFIB NFKB2 NFKBIA NFXL1 NFYA NGLY1 NHS NIFK NIPA2 NIPBL NIPSNAP1 NIT1 NLE1 NMD3 NOC2L NOD1 NOL6 NOL8 NOLC1 NOMO1 NOP14 NOP16 NOP9 NOSIP NPHP3 NPIPA1 NPIPA7 NPIPB3 NPM1 NPM3 NPR1 NPR3 NPRL3 NQO1 NQO2 NR1H3 NR2C1 NRAS NSD1 NSD2 NSD3 NSDHL NSFL1C NSL1 NSMCE2 NSRP1 NT5C2 NTMT1 NUBP1 NUBP2 NUCB1 NUCB2 NUDCD2 NUDCD3 NUDT1 NUDT22 NUMA1 NUMB NUP133 NUP153 NUP188 NUP205 NUP214 NUP54 NUP62CL NUP88 NUP93 NUP98 NUSAP1 OARD1 OBSCN OCIAD1 OCIAD2 ODF2 ODF2L OFD1 OGFOD3 OLA1 OPA1 OPN3 ORC1 ORMDL1 OSBP OSBP2 OSBPL3 OSBPL5 OSBPL6 OSBPL9 OSMR OSTF1 OTUD3 OTUD4 OXA1L OXR1 OXSR1 P3H1 P3H4 P4HA1 P4HA2 P4HA3 PABIR2 PABPC1L PACC1 PACRGL PACS1 PAIP1 PAK1 PAK2 PAK4 PALS1 PAM PANK3 PANK4 PAPOLA PAPSS1 PARD3 PARK7 PARL PARP12 PARP6 PARPBP PATJ PATL1 PATZ1 PCBP2 PCCA PCED1A PCGF1 PCGF5 PCGF6 PCID2 PCLAF PCM1 PCMT1 PCMTD1 PCNP PCNT PCNX1 PCNX3 PCSK9 PDCD10 PDCD6IP PDE2A PDE8B PDHB PDIA4 PDIA5 PDLIM7 PDS5B PDXDC1 PDZD8 PEX11A PEX14 PEX2 PEX5 PEX6 PFDN1 PFDN6 PFKL PFKM PGAP2 PGBD1 PGGT1B PGM1 PGS1 PHACTR2 PHACTR4 PHC2 PHC3 PHETA1 PHF1 PHF14 PHF20 PHF21A PHF6 PHF8 PHGDH PHIP PHKB PHLDB2 PHPT1 PI4KB PICALM PIEZO1 PIEZO2 PIF1 PIGC PIGF PIGG PIGN PIGP PIGU PIK3C2B PIK3CB PIKFYVE PIMREG PIN4 PIP4K2B PIP5K1A PITPNB PJA2 PKD1 PKD2 PKM PLAC8 PLAGL1 PLCD3 PLEC PLEKHA1 PLEKHA5 PLEKHF1 PLEKHH1 PLK1 PLOD3 PLRG1 PLSCR1 PLSCR4 PLXNB2 PLXND1 PMM1 PMS2 PNKD PNPLA2 PNPLA3 PNPLA6 PNPLA8 POC1A POGZ POLA1 POLDIP3 POLE POLE2 POLG POLQ POLR2A POLR2J2 POLR3D POLR3G POLR3GL POLR3H POLRMT POM121 POM121C POT1 PPCDC PPDPFL PPEF1 PPFIBP1 PPHLN1 PPIF PPIH PPIL3 PPIP5K1 PPL PPM1G PPP1R11 PPP1R12B PPP1R18 PPP1R21 PPP1R35 PPP1R9A PPP2R5A PPP2R5C PPP3CB PPP3CC PPP4C PPP4R3A PPP4R3B PPP6R1 PPP6R2 PPP6R3 PPRC1 PQBP1 PRC1 PRDX5 PREB PREPL PRICKLE4 PRKAA2 PRKAR2A PRKD3 PRKDC PRKRA PRKRIP1 PRMT1 PRMT2 PRMT5 PRMT7 PRPF19 PRPF31 PRPF38B PRPF4 PRPF40A PRPF6 PRR3 PRRC2A PRRC2B PRRC2C PRSS21 PRUNE1 PRXL2C PSAT1 PSEN1 PSEN2 PSG4 PSIP1 PSMA1 PSMB4 PSMC3IP PSMC4 PSMD10 PSMD3 PSMD4 PSMD7 PTAR1 PTCD3 PTER PTK2 PTP4A1 PTPA PTPN21 PTPN23 PTPN3 PTPN4 PTPRF PUF60 PUM1 PUM2 PUM3 PVR PXDN PXN PYCR1 PYCR3 PYM1 QDPR QPCTL QRSL1 QSOX2 QTRT1 R3HDM1 RAB11FIP1 RAB11FIP5 RAB13 RAB17 RAB22A RAB23 RAB29 RAB30 RAB3GAP1 RAB40B RAB40C RAB4A RAB6A RAB9A RABAC1 RABEP1 RABEPK RABL6 RAC1 RAC3 RACGAP1 RAD23A RAD50 RAD51AP1 RAD54L RAF1 RALGAPB RANBP1 RANBP3 RANBP9 RANGRF RAP1B RAPGEF1 RAPGEF2 RAPH1 RARS2 RASIP1 RBBP5 RBBP6 RBIS RBM26 RBM39 RBM41 RBM42 RBM45 RBM48 RBM5 RBPJ RBPMS2 RCBTB1 RCC1 RCC1L RCC2 RCOR3 RECK RECQL RECQL4 REPS1 REPS2 RERG RETREG2 RETSAT REV1 REXO2 RFC1 RFC2 RFC4 RFWD3 RFXANK RGL2 RGP1 RHEBL1 RHOT1 RHOT2 RIC1 RIF1 RIMKLB RIPK1 RITA1 RLIG1 RLIM RMDN1 RMND1 RMP64 RNF111 RNF135 RNF14 RNF145 RNF149 RNF167 RNF185 RNF213 RNF216 RNF220 RNF24 RNF8 RNGTT RNH1 ROR2 RPA2 RPAIN RPAP3 RPL10 RPL10A RPL15 RPL17 RPL22L1 RPL3 RPL37A RPL5 RPLP0 RPP14 RPP25L RPP30 RPRD1B RPRD2 RPS14 RPS17 RPS2 RPS6KB2 RPS6KC1 RPS7 RPUSD1 RRAGB RRBP1 RREB1 RRN3 RRP1 RSAD1 RSBN1L RSPRY1 RSRP1 RSU1 RTCA RUFY1 RUSC1 RWDD1 RWDD2A RWDD2B RWDD4 RYK S100A4 SACM1L SAFB SAMD11 SAMD9 SAP130 SAR1A SART1 SART3 SAT1 SAT2 SBF1 SBNO1 SBNO2 SCAF11 SCAMP1 SCML1 SCML2 SCNM1 SCRIB SCYL1 SDCCAG8 SDR39U1 SEC16A SEC22B SEC24B SEC24C SEC31A SEC61A1 SEC61B SEH1L SELENBP1 SELENOO SELENOT SEMA3B SEMA3F SEMA6D SENP6 SENP7 SERPINB1 SERPINB6 SERPINB8 SESN2 SETD2 SETD4 SETD5 SETD6 SETX SF3B3 SFMBT1 SFMBT2 SFSWAP SFT2D2 SFXN3 SGMS2 SGO1 SGSM3 SH3D19 SH3KBP1 SH3PXD2A SHARPIN SHCBP1 SHMT1 SIK1 SIKE1 SIL1 SINHCAF SIRAL2 SIRT3 SKA2 SKA3 SKIC2 SLC10A7 SLC11A2 SLC12A3 SLC12A4 SLC12A9 SLC1A3 SLC20A1 SLC25A14 SLC25A19 SLC25A23 SLC25A26 SLC25A32 SLC25A39 SLC25A40 SLC25A53 SLC26A6 SLC29A2 SLC30A6 SLC33A1 SLC33A2 SLC35A3 SLC35B2 SLC38A10 SLC39A7 SLC39A9 SLC3A2 SLC43A3 SLC4A7 SLC50A1 SLC52A2 SLC71A2 SLC7A2 SLC7A6 SLC9D1 SLCO4A1 SLF1 SLK SLMAP SLTM SMARCA4 SMARCAD1 SMARCB1 SMARCC1 SMARCD1 SMC1A SMC4 SMC5 SMC6 SMCHD1 SMG5 SMG7 SMIM12 SMIM26 SMN1 SMN2 SMPD4 SMPDL3A SMS SMUG1 SMYD5 SNAPC4 SNAPC5 SND1 SNRNP200 SNRNP70 SNX14 SNX19 SNX24 SNX25 SORBS2 SORCS2 SP100 SPAG16 SPAG9 SPART SPATS2 SPG11 SPG7 SPIDR SPIRE2 SPOP SPPL2A SPR SPRING1 SPTAN1 SQLE SRCAP SRD5A1 SREBF1 SREBF2 SREK1 SRGAP1 SRP9 SRPK1 SRRM1 SRSF10 SRSF11 SRSF5 SRSF6 SS18 SSBP3 SSH1 SSH3 SSR1 SSX2 SSX2B SSX2IP ST14 ST3GAL4 ST6GALNAC4 ST7 ST7L STAG1 STAG2 STAM STAMBP STAMBPL1 STARD3NL STARD4 STARD7 STAT3 STAT5A STAT5B STAT6 STAU1 STEAP3 STEAP4 STK24 STK26 STK38L STRIP1 STRIP2 STRN3 STRN4 STX10 STX17 STX3 STX4 STX7 STX8 STYX STYXL1 SUCO SUGP2 SUGT1 SUMF1 SUMF2 SUN1 SUPT20H SUPT7L SUPV3L1 SYDE1 SYNCRIP TAB3 TACC2 TACO1 TAF11 TAF15 TAF1A TAF1C TAF1D TAF6 TANC2 TAOK2 TAP2 TAPBP TARBP1 TARBP2 TARS2 TASOR2 TBC1D13 TBC1D14 TBC1D16 TBC1D17 TBC1D22A TBC1D23 TBC1D25 TBC1D31 TBC1D4 TBC1D7 TBC1D8 TBC1D9B TBCE TBK1 TBL1X TC2N TCAIM TCEAL1 TCEAL9 TCERG1 TCF19 TCF25 TCF7L2 TCOF1 TDRD9 TEAD1 TEAD2 TELO2 TENT2 TENT4A TEP1 TERF1 TET2 TEX30 TFAM TFAP2A TFAP4 TFDP1 TFE3 TFPI TGDS TGFBR1 TGFBRAP1 THADA THAP12 THOP1 THRAP3 THUMPD2 THUMPD3 THYN1 TIAL1 TIMM17B TIMM22 TIMM9 TJP1 TK1 TKT TLE1 TLE2 TLE3 TLE4 TLK2 TLN1 TLN2 TM9SF4 TMBIM6 TMC6 TMEM106B TMEM106C TMEM107 TMEM11 TMEM116 TMEM126A TMEM126B TMEM147 TMEM14C TMEM161A TMEM161B TMEM175 TMEM219 TMEM230 TMEM259 TMEM263 TMEM267 TMEM33 TMEM38B TMEM39A TMEM39B TMEM45A TMEM52B TMEM59 TMEM62 TMEM69 TMEM9B TMPO TMPRSS3 TMUB2 TNFRSF1A TNIP1 TNK2 TNNT1 TNPO2 TNRC6A TNS4 TOM1L1 TONSL TOR1AIP2 TOR2A TPCN1 TPD52L1 TPD52L2 TPM1 TPM2 TPP2 TPRA1 TPRKB TRAF4 TRAF7 TRAFD1 TRAP1 TRAPPC10 TRAPPC11 TRAPPC2L TRAPPC4 TRIM28 TRIM37 TRIM39 TRIM65 TRIO TRIP12 TRIP4 TRIQK TRIT1 TRMO TRMT1 TRMT13 TRMT2A TROAP TRPC4AP TRPM7 TSC2 TSC22D2 TSEN2 TSG101 TSLIG1 TSPAN14 TSPYL2 TSR3 TSSC4 TSTD2 TTC1 TTC13 TTC17 TTC19 TTC3 TTC31 TTC39C TTF2 TTI2 TTL TUBD1 TUBG2 TUBGCP6 TUFT1 TUT4 TXLNA TXLNG TXNDC11 TXNDC17 TXNRD2 U2AF1 U2SURP UAP1 UBA52 UBA6 UBAP2 UBAP2L UBB UBE2G2 UBE2J2 UBE2K UBE2S UBE3A UBE3B UBE4A UBFD1 UBL7 UBN1 UBN2 UBOX5 UBP1 UBQLN4 UBR4 UBR5 UBXN1 UBXN4 UCHL5 UCP2 UFL1 UFM1 UGGT1 UGGT2 ULK3 UNG UPF1 UPF3A UPP1 UQCC6 URB1 USF2 USP1 USP15 USP16 USP19 USP21 USP25 USP31 USP33 USP34 USP36 USP37 USP5 USP53 USP54 USP8 USP9X UTP14A UTP20 UTRN VAMP7 VAPB VARS2 VCF1 VCF2 VCPKMT VDR VEGFA VEGFB VEZT VKORC1L1 VLDLR VMA22 VPS29 VPS54 VPS8 VRK3 VTI1A VWA5A WAC WASF1 WASHC4 WBP11 WDFY3 WDR11 WDR19 WDR26 WDR3 WDR43 WDR45B WDR53 WDR55 WDR59 WDR62 WDR70 WDR77 WDR90 WHR1 WNK1 WRN WRNIP1 WSB1 WWP1 XAB2 XPO5 XPO7 XPR1 XRCC2 YBX3 YEATS2 YES1 YIPF1 YIPF3 YLPM1 YME1L1 YTHDC2 YY1AP1 ZBTB24 ZBTB7B ZC3H11A ZC3H12A ZC3H13 ZC3H14 ZC3H18 ZC3H7A ZC3H7B ZCCHC10 ZCCHC2 ZCCHC9 ZDHHC11 ZDHHC16 ZDHHC20 ZDHHC23 ZDHHC4 ZDHHC5 ZDHHC7 ZFAND1 ZFAND3 ZFAND5 ZFR ZFX ZFYVE19 ZFYVE27 ZFYVE9 ZKSCAN1 ZMYM2 ZMYM3 ZMYM4 ZMYND8 ZNF138 ZNF146 ZNF202 ZNF207 ZNF227 ZNF24 ZNF263 ZNF266 ZNF276 ZNF3 ZNF300 ZNF317 ZNF33A ZNF37A ZNF384 ZNF473 ZNF518A ZNF567 ZNF584 ZNF598 ZNF638 ZNF644 ZNF689 ZNF692 ZNF789 ZNG1A ZRANB2 ZSCAN12 ZSCAN16 ZSCAN32 ZUP1 ZWINT ZYG11A ZZZ3
